Paper: PMC12849765
Gene lists read by software from the paper's tables and supplementary files (Rummagene). Names were converted to human gene symbols, whatever the organism studied; row order is not kept.

Column: ebm-250-10849.nxml-TABLE_2-Biomarkers
Genes (5): IL17A, IL13, CXCL8, IL2, IL10

Column: ebm-250-10849.nxml-TABLE_3-Biomarkers
Genes (6): CRP, IL2, IL10, IL17A, CXCL8, IL13
